Paper: PMC5904969
Source: Rummagene, which extracts columns of genes from supplementary tables. Genes are given as human symbols even where the study used another organism, and not in the table's order.

Column: fphar-09-00360.nxml--Unnamed_1
Caption: HaloPlex probe design (Agilent Technologies, Santa Clara, CA, USA) using the Sure-Design service (Table **3**)  Seventy-six candidate genes assessed by NGSCYP2C18CYP3A5CYP4F11CYP11B2UGT2B15RET
Genes (9): CYP2C19, CYP17A1, CYP4F12, EGFR, ABCB1, CYP1A1, UGT2B17, CYP3A7, UGT1A6

Column: fphar-09-00360.nxml--Unnamed_2
Caption: HaloPlex probe design (Agilent Technologies, Santa Clara, CA, USA) using the Sure-Design service (Table **3**)  Seventy-six candidate genes assessed by NGSCYP2C18CYP3A5CYP4F11CYP11B2UGT2B15RET
Genes (9): ABCG2, ALK, CYP1A2, CYP19A1, UGT1A8, CYP2D6, UGT2B28, CYP39A1, CYP4F22

Column: fphar-09-00360.nxml--Unnamed_3
Caption: HaloPlex probe design (Agilent Technologies, Santa Clara, CA, USA) using the Sure-Design service (Table **3**)  Seventy-six candidate genes assessed by NGSCYP2C18CYP3A5CYP4F11CYP11B2UGT2B15RET
Genes (8): CYP2E1, MET, UGT1A10, CYP46A1, CYP4V2, UGT3A1, CYP1B1, CYP20A1

Column: fphar-09-00360.nxml--Unnamed_4
Caption: HaloPlex probe design (Agilent Technologies, Santa Clara, CA, USA) using the Sure-Design service (Table **3**)  Seventy-six candidate genes assessed by NGSCYP2C18CYP3A5CYP4F11CYP11B2UGT2B15RET
Genes (7): CYP4A11, CYP24A1, UGT2A1, CYP2A13, CYP4X1, CYP2F1, UGT3A2

Column: fphar-09-00360.nxml--Unnamed_5
Caption: HaloPlex probe design (Agilent Technologies, Santa Clara, CA, USA) using the Sure-Design service (Table **3**)  Seventy-six candidate genes assessed by NGSCYP2C18CYP3A5CYP4F11CYP11B2UGT2B15RET
Genes (7): CYP4A22, CYP2A6, CYP26A1, TP53, CYP2J2, UGT2A3, CYP4Z1

Column: fphar-09-00360.nxml--Unnamed_6
Caption: HaloPlex probe design (Agilent Technologies, Santa Clara, CA, USA) using the Sure-Design service (Table **3**)  Seventy-six candidate genes assessed by NGSCYP2C18CYP3A5CYP4F11CYP11B2UGT2B15RET
Genes (7): UGT2B4, CYP2R1, CYP7A1, CYP4B1, CYP2A7, CYP26B1, HIF1A

Column: fphar-09-00360.nxml--Unnamed_7
Caption: HaloPlex probe design (Agilent Technologies, Santa Clara, CA, USA) using the Sure-Design service (Table **3**)  Seventy-six candidate genes assessed by NGSCYP2C18CYP3A5CYP4F11CYP11B2UGT2B15RET
Genes (7): CYP4F2, APC, UGT2B7, CYP2B6, CYP2S1, CYP7B1, CYP26C1

Column: fphar-09-00360.nxml--Unnamed_8
Caption: HaloPlex probe design (Agilent Technologies, Santa Clara, CA, USA) using the Sure-Design service (Table **3**)  Seventy-six candidate genes assessed by NGSCYP2C18CYP3A5CYP4F11CYP11B2UGT2B15RET
Genes (7): CYP8B1, KRAS, UGT2B10, CYP2C8, CYP2W1, CYP27A1, CYP4F3

Column: fphar-09-00360.nxml--Unnamed_9
Caption: HaloPlex probe design (Agilent Technologies, Santa Clara, CA, USA) using the Sure-Design service (Table **3**)  Seventy-six candidate genes assessed by NGSCYP2C18CYP3A5CYP4F11CYP11B2UGT2B15RET
Genes (7): BRAF, CYP2C9, CYP11B1, CYP27C1, CYP4F8, CYP3A4, UGT2B11

Column: fphar-09-00360.nxml--Unnamed_10
Caption: HaloPlex probe design (Agilent Technologies, Santa Clara, CA, USA) using the Sure-Design service (Table **3**)  Seventy-six candidate genes assessed by NGSCYP2C18CYP3A5CYP4F11CYP11B2UGT2B15RET
Genes (6): CYP2C18, RET, CYP11B2, CYP3A5, UGT2B15, CYP4F11
